Source: Rummagene, which extracts columns of genes from supplementary tables. Genes are given as human symbols even where the study used another organism, and not in the table's order.

Genes (21): AXIN1, LRP5, CXXC4, LRP6, WNT9A, WNT3, DVL3, TLE2, WNT5B, WNT5A, WNT7A, WNT3A, WNT9B, WNT4, WNT6, AXIN2, FRZB, WNT11, WIF1, FZD4, WNT2
Column: nihms586716.nxml--Gene
Caption: adjusting for patients’ age, ethnicity, pack-year smoking history, clinical stage, and performance status (p<0.05, **Table 3**)  Wnt pathway SNPs associated with survival in multivariate analysis in cohort 1 (P<0.05)*AXIN2WNT5BCXXC4WIF1WNT3TLE2WNT4WNT7ALRP5LRP6FRZBWNT3ADVL3WNT5AFZD4WNT9AWNT2AXIN1WNT9BWNT11WNT6

Paper: PMC4237616
